Gene lists read by software from the paper's tables and supplementary files (Rummagene). Names were converted to human gene symbols, whatever the organism studied; row order is not kept.

Genes (11): IFNG, CXCR3, CD19, NCAM1, ITGAM, CCR2, CXCR4, CD14, PTPRC, CCR5, TLR4
Column: 12974_2019_1482_MOESM1_ESM.docx-0-antibody
Caption: were isolated using density gradient centrifugation from 33 PD patients (mean age 69.6 ± **1**)  Figure S1. sVCAM1 concentration correlated with NMS-Quest (left) and PDQ-39 summary index (right). NMS-Quest measures non-motor symptoms. There is a non-significant trend to a correlation with sVCAM1 levels in PD. PDQ-39 summary index measures life-quality. There is a significant correlation of sVCAM1 with the PDQ-39 summary index. Statistical analyses were performed using Pearson’s correlation, *p < 0.05. (DOCX 78 kb)

Paper: PMC6507178
